Gene lists read by software from the paper's tables and supplementary files (Rummagene). Names were converted to human gene symbols, whatever the organism studied; row order is not kept.

Genes (5): CACNA1A, CACNA1E, GPR149, NDUFB6, NLRP3
Column: v1.xml-Table_1-Series; v1.xml-Table_3-Series; v1.xml-Table_5-Series

Paper: PMC13806225
